Paper: PMC12118251
Source: Rummagene, which extracts columns of genes from supplementary tables. Genes are given as human symbols even where the study used another organism, and not in the table's order.

Column: PDI3-1-e18.nxml-TABLE_1-Target_gene
Genes (8): SLC2A1 PGAM1 PFKFB3 PFKM ALDOA PKM HK2 LDHA
